Gene lists read by software from the paper's tables and supplementary files (Rummagene). Names were converted to human gene symbols, whatever the organism studied; row order is not kept.

Genes (97): RPL7A, NOP53, TOMM7, NDUFV1, POLR2A, SMARCB1, HENMT1, HAGH, IQCE, MYG1, MORC1, RPS19, XAB2, CNOT3, PRKCSH, NRBP1, RABL6, SF3B2, OBSL1, RPL13, PDCD4, TECR, RPL3, RTCB, FIP1L1, CCDC106, SMARCD3, RPS18, ATP5MC2, ANKRD37, GNB2, IP6K2, RPS28, HSP90AA1, TRAP1, MXI1, ZCWPW1, UBXN6, TLE5, METTL5, CKS1B, ALKBH7, UBA1, SELENOP, RPL34, PTPA, PIWIL2, ECSIT, LIG1, DND1, RARS1, TDP2, WASF2, FKBP8, PPID, CIRBP, MYCBP, PLD3, SGF29, XRCC6, TAF6, USP11, DDX4, ZBTB43, EIF3F, HSPH1, RPS15A, UBXN1, RPL23A, RPS27, NANOS2, PABPC1, FTH1, STIP1, SHKBP1, RRBP1, PODXL2, SCAMP2, MED25, YBX1, RAP1B, BAG6, PTOV1, RPS3A, EEF1A1, HSP90AB1, RPL24, CKS2, SLC25A6, PELP1, RPL22L1, GNL1, TMEM39B, CACFD1, BCAM, ESD, EIF3H
Column: NIHMS1520903-supplement-3.xlsx-SSC-1C_DEG-DDifferentially_expressed_genes_in_the_SSC-1C_subset_relative_to_the_whole_adult_SSC-1_cluster
Caption: (Kossack et al., 2013) labeled cells in all 4 clusters (Figure S1B), as expected. **Table S2**

Genes (116): IRF2BPL, MT-CO3, LPIN2, C12orf75, NDUFA1, ARF5, TCN2, MEF2C, PPDPF, NME4, PLS3, PFN1, NDUFB6, RPL9, TLE1, PIH1D1, EIF4A2, TDRD1, MT-ND1, TMEM14C, NDUFS4, GFRA1, SSBP2, GTF2I, GPX4, ID4, ASB9, PHF8, ELAVL2, UXS1, CST3, PTPRS, CD164, MT-CYB, GNAS, MRPL28, NANOS3, EID1, RBMX, ZNF462, LYPLA1, L1TD1, TSTD1, UBE2I, MEX3B, DDX1, POLR2L, NME3, LDHB, PABPC4, GCC2, LUZP4, SPINK2, MT-CO2, HEY1, IRF2BP2, COMMD3, CTSF, NEK1, SOX4, VGLL4, GPX1, RAB11B, BRK1, IER5L, CD9, MAP4K4, ATP2B1, HDDC2, ADAMTS6, FHL1, DAZAP2, HHEX, ALKBH7, HSP90AA1, TJP1, TSPYL2, TAF7L, PNRC1, SPRY1, SOCS1, TBCB, TMEM181, MAGEA4, TXNIP, DYNC2I1, CCDC144A, RPL10A, YPEL2, CITED2, ARLN, TMEM219, HERC2, GCNT2, SSBP3, PIP4P2, TLK2, ZNHIT3, GRN, COX14, SEC63, MT-CO1, NKAP, RFXANK, LAMTOR4, TRAPPC6A, ZNF217, TLE5, FTL, LSM5, TCEA1, ADSS2, S100A10, ARF4, BUD23, ZMYND8
Column: NIHMS1520903-supplement-3.xlsx-SSC2_DEG-Differentially_expressed_genes_in_the_SSC-2_subset_relative_to_all_other_adult_SPG_subsets
Caption: (Kossack et al., 2013) labeled cells in all 4 clusters (Figure S1B), as expected. **Table S2**

Genes (212): IFT88, TXNIP, SPRY1, ZNHIT3, RESF1, WSB1, STAU1, SHOC2, L1TD1, YWHAZ, EIF4G3, NPB, HES1, PNRC1, RANBP2, ZNF638, TSTD1, ATP5ME, ROCK1, ADAMTS6, MT-ND2, OSBPL8, TJP2, MT-ND4L, C6orf62, CD164, PFN1, UQCR10, PLEKHA1, IMPACT, MRPL28, SETD5, USP12, ELAVL2, GRN, CCDC144A, HSP90AA1, BRWD1, LSM5, H1-3, ADAR, ID1, NKAP, TOPAZ1, GPX4, LYPLA1, PTPRS, MT-ND1, SMS, FARP1, ARFGEF1, CST3, CLIP1, GPX1, CFAP97, FST, PSMG4, ABCA5, IGF2BP2, POMP, MT-ND5, UXS1, H1-4, VGLL4, GGNBP2, UBR5, IRF2BPL, ITGB1, PCM1, TDRD1, SSBP3, ZMYND8, MICOS10, KPNB1, MT-ND3, REST, SKAP2, ARID4A, IRF2BP2, SOX4, EPC1, MT-CO1, USP34, SRRM1, DYNC2I1, TMSB4X, NFIA, MAP4K4, TLE4, SUPT16H, SERPINE2, ZC3H13, LPIN2, TLK1, IGF2BP1, NAP1L1, SSBP2, CSAD, KRAS, SBNO1, DDX1, ATRX, ELOA, ZNF462, PLS3, NDUFA1, MT-CO2, TLK2, SSB, TXNL1, PPIL4, CITED2, SOCS1, ANP32A, MT-CO3, HERC2, HP1BP3, MT-ATP6, ARLN, SMARCA5, CYFIP1, ZFP36L1, U2SURP, EID1, ID4, HEY1, ZFYVE16, RBBP8, SLTM, GCC2, PCSK1N, IER5L, DUSP6, SUDS3, YPEL2, RNF168, GFRA1, ETV5, KMT2C, TAF7L, HDDC2, ARF4, ID2, CHD4, MEX3B, KTN1, ATP2B1, HOOK3, SEC63, TSPYL2, UQCC2, DDX24, ZNF106, ASB9, CD9, DAZAP2, N4BP2L2, CDC42, ITPRID2, ZNF292, MYO6, MT-ND6, CAPRIN2, TCF4, ARGLU1, MT-ND4, TMEM181, ZNF644, MEF2C, NEK1, CDK13, ADSS2, SON, MTPN, TBL1XR1, NDUFB6, POLR2L, FAM204A, MT-CYB, HSPD1, PNISR, GTF2I, S100A10, CCND2, COMMD3, TAF2, LTBP1, BCAP29, TSLIG3A, GCNT2, ZFAND6, SYNE2, HERC1, ANXA2, GNAS, TMEM14A, DST, UBE2Q1, PHIP, TJP1, LBR, TCEA1, C15orf61, COX14, SPINK2, SETD2, ZNF217, EZR, KAT6B, ATF7IP2, TLE1, RNMT
Column: NIHMS1520903-supplement-3.xlsx-TC_DEG-Differentially_expressed_genes_in_the_TC_subset_relative_to_all_other_adult_SPG_subsets
Caption: (Kossack et al., 2013) labeled cells in all 4 clusters (Figure S1B), as expected. **Table S2**

Genes (263): MT-ND4, TUBA3C, CD9, DHFR, DYNLT1, IGF2BP1, UQCC2, CCNB2, SRSF3, VGLL4, DNAJC8, AP2S1, TLK2, XPO1, CARHSP1, FAM133A, PAGE2B, RNF168, MMD, GAPDH, ZFP36L1, HNRNPA2B1, COX20, MCM5, MCM4, LMNB1, FARP1, CKS2, CCNA2, CHAF1A, CALM2, MT-CO3, ZNHIT3, USP12, SYNE2, HMGB1, IFI16, CENPA, E2F1, IER5L, C12orf75, GPX1, PKMYT1, CST3, CDCA4, YWHAZ, MCM3, SSX1, EZR, LDHA, SNRPA1, MAGEA1, SUPT16H, CFL1, CNTNAP2, SERPING1, TUBB, SET, CENPM, NUCKS1, CD164, MKI67, CENPU, KPNB1, CDCA7, DUSP6, CCND2, STMN1, SPC25, RPA3, SPINK2, CHEK1, NCAPH, GCC2, PCBP2, ATP2B1, UNG, C11orf58, TLE1, CALM3, RANBP1, COL9A3, CDK1, BIRC5, NASP, ATP5MC1, SNRPD3, GMNN, GNG5, RAC1, TUBA3E, RAB11B, CDCA8, CENPF, CCNB1, CDK4, TMEM14C, TPM3, ZFP36L2, CLSPN, RFC3, IRF2BP2, DEK, LSM4, PTMS, LSM14A, AK5, METRN, HNRNPAB, TLE5, POLR2L, DAZAP1, NSMCE4A, COX8A, HMGB2, HMGN2, ACOT13, RBBP4, MARCKSL1, SSX2B, NNAT, GPX4, PSMA3, SRSF2, PGAM1, TAF7L, NUSAP1, BRK1, PCNA, NME4, RMI2, CDT1, DNAJC9, CENPH, TOP2A, TIMELESS, DLGAP5, H2AZ2, SLBP, TJP1, DTYMK, SSBP2, TUBA1C, PRIM1, DUT, BUB3, MND1, SSBP4, JPT1, MCM6, IMPA2, MAPK12, NAP1L1, SMS, RBBP8, MYBL2, EZH2, ASB9, CKAP2L, CKLF, ERP29, EIF4A1, MRPL18, SRSF7, UBE2C, CCDC167, PIH1D1, EID1, NTAN1, CDC20, TUBA3D, HSPE1, DSCC1, PFN1, ZWINT, NCAPG, SMC1B, TUBA1B, UXS1, PTMA, ATP5IF1, COMMD4, UBE2T, SHMT1, PAGE5, S100A10, RRM2, PPDPF, CENPK, METTL9, HJURP, TMA7, TMSB4X, TIMP1, ARPP19, RPA2, HNRNPA0, LSM5, NDUFB2, TPX2, NANOS3, ANP32A, HSPD1, PSMC3IP, GINS2, BTG3, COX14, LAPTM4B, DSN1, DYNC2I2, MIS18A, GGNBP2, MSH6, MAP4K4, MT-CO1, H1-1, MSH2, TPI1, TGIF1, PTTG1, ANP32B, TYMS, BRCA1, LDHB, TCEA1, TRAPPC6A, H4C3, ATAD2, MT-ND1, DTL, MCM7, CALM1, HMG20B, EIF3K, L1TD1, NEK2, CHD1L, EMP2, HELLS, NPM1, HDGFL3, ATP1B3, SNRPD1, H2AZ1, RCN2, HES1, USP1, UBE2I, NDC80, UBE2S, ARL6IP1, PHPT1, SNRPB, BUB1, ACADVL, RASGRP2, WEE1, RBMX, PBK, SAT1, HEY1, NR2F6, KPNA2
Column: NIHMS1520903-supplement-3.xlsx-E_Diff_DEG-Differentially_expressed_genes_in_the_Early_differentiating_SPG_subset_relative_to_all_other_adult_SPG_subsets
Caption: (Kossack et al., 2013) labeled cells in all 4 clusters (Figure S1B), as expected. **Table S2**

Genes (974): LTAP1, MRPL15, TUBA1C, MELK, YDJC, NUSAP1, POLR1C, HAUS1, CUL5, HNRNPAB, NSD2, EIF2S2, HJURP, ACAT1, CSE1L, DMRTB1, CENPA, CNIH1, GET1, RPS2, FANCI, TUBA3E, GCSH, DFFA, TSEN2, PRDX4, MZT2B, COPS7A, ZWINT, BUD23, SFPQ, SNRPE, VPS35, RCL1, REC8, U2AF1, ODF2, SCML2, ITGB3BP, SERBP1, RBFA, ACLY, HSPA1A, MPHOSPH8, IMP3, CEP135, PLK1, URI1, DTD1, NDUFS5, MTHFD2, MBTPS1, CSNK2B, CDC37L1, NUDC, LARP1, CBY1, DNAJC19, TEX9, ANP32B, TIMM13, NUCB1, ZWILCH, CLPTM1L, PSMB4, BUB3, RUVBL1, YWHAQ, GCNA, DNAJB11, GANAB, RCN2, SPDL1, SNRPD1, RBM26, RECK, UNK, SELENOW, SLK, NOC3L, NDUFB1, NIFK, CHAF1A, SRSF4, DPH7, C15orf40, TBCA, EIF4EBP1, POLR1G, FARSB, HSBP1, KIT, RIC8A, DDOST, RNF4, HDAC1, HOMER2, UFD1, RPIA, EEF1A1, KMT5B, CENPM, CHD6, TMEM203, PLEKHJ1, KIF22, POLE2, TFB2M, NOP56, SYCE1, ESX1, UBE2T, MICOS13, TMPO, BPHL, CMC1, ATP2A2, MND1, TK1, KLHL15, UBN1, CCT6A, RAD17, PPP5C, ATF4, CLN5, KIF2C, AGTRAP, GPATCH4, UBE2C, GINM1, PGD, SSX3, TRIM44, RRP15, ARL2, MRTO4, CD46, ARHGEF26, HSPA9, YIF1A, NMT2, NFATC3, MAGOH, TMEM259, BAZ1B, SLC25A11, CTSB, ERLEC1, SNRPB, CDC45, SYCE3, DHRS2, RHEB, HYOU1, CASC3, GCAT, AP3S1, PPIL1, HDGFL2, DPH3, HMGB1, SSX2IP, CDK12, NCAPH2, CDCA7, RRM2, MDN1, PBK, CDT1, DIAPH3, PPT1, UBAC1, TIGAR, ATPAF1, DNAJC3, CLNS1A, SRPRA, PCLAF, CETN3, TUBA3D, MECR, MYL6, RANBP1, TP53I13, ESF1, YEATS4, H2BC12, SMC6, PGRMC1, TP53BP1, MCM7, RPS8, METTL26, RRAGC, GINS2, CENPH, CNTLN, GPC4, BOLA3, NEK4, IQCB1, HNRNPK, ZFYVE9, TXN, NUP58, ERP29, SPC25, TMEM248, GDI2, LRPAP1, TYMS, CHD3, DPEP3, PPAT, DBI, GPANK1, RTN4, EMC2, DPY30, H2AC1, SSU72, MYDGF, DSN1, CD63, RPL41, C12orf57, EIF4G2, PTPN2, EIF3A, RBPJ, RSRP1, VBP1, CDK1, TUBB4B, SKA1, UBE2O, SYCP3, CPSF3, NOLC1, ANKRD11, TMED10, TMEM38B, PRR13, ACAT2, ACTL8, PCOLCE2, SLC25A17, TOP2A, POLR2D, PPP1CC, PYCR1, CKAP5, PSAP, LZTFL1, UIMC1, HIGD1A, PA2G4, IDI1, NEK2, GTF2E2, DPM1, USP7, SMDT1, COX20, CKS2, PRKDC, SLC35B2, TALDO1, CCNA2, FBXO5, HSD17B10, TKFC, ZBTB44, NOB1, ZNF302, NUF2, NBPF1, NMRAL1, CCNE1, H2AZ2, FBXL5, TRA2B, NFATC2IP, RBM44, SIVA1, HBQ1, GRWD1, DCAF6, PDIA3, MNAT1, NUDT3, C8orf33, USP14, APMAP, PREB, DENR, GALNT12, NRIP3, RPL23, C9orf78, TSLIG1, PCMT1, GJC1, TCL1A, KIF20B, E2F4, MVK, ATAD2, MCM5, SNRPC, ZNF280B, PSMB3, CCDC137, CARHSP1, SCAPER, SRI, COX17, SRP9, TAF12, P4HB, RHOA, GSKIP, DERL3, HERC5, MOK, ARID4B, DDX39A, TSEN54, GSK3A, RPA2, GNB1, CHRNA5, KEAP1, DDX21, SNRNP25, ANP32E, RMI2, FIBP, ZNRF1, DDX46, TULP3, TMED9, CBX5, TM2D2, DEK, DPP7, PRELID1, FARSA, VAPA, POLDIP2, HINT2, PSMB5, TCP1, CHID1, SNU13, HORMAD1, MRPL20, SRSF7, SEC22C, PAICS, EIF3I, PLEKHB2, NDUFS7, HACD3, POLR3K, ASF1B, POLR2K, SMCHD1, RIF1, NDUFC2, TTC5, RTN3, NUS1, EEF1E1, ACTL6A, TEDC2, BRI3BP, SH3BGRL3, CIRBP, SLBP, HIBADH, LAPTM4A, PPP1R14A, GOLM1, RFC2, EIF2B1, CDCA3, CENPK, SHCBP1, ELOC, CBX1, NOL10, POLR3H, CTBP2, NDUFA11, ZMYND19, EFTUD2, C1D, NTAQ1, SQLE, STXBP2, VCX, PGK1, NGDN, WDR76, DCPS, ABCE1, MBD4, DYNLL1, SMC4, SMC1B, HDIP1, STRADB, PNMA1, GNAI2, ITGAE, HMCES, THAP12, PLIN2, MRPS26, ZNF280C, UBE2S, PPIB, PRSS50, SNAPIN, XRCC2, H1-2, PDLIM1, MAPKAP1, CYC1, NUP107, GLO1, MAP2K1, SMC3, ARL16, STK4, HNRNPUL1, COA3, STMN1, BIRC5, NPC2, BUB1B, HPRT1, ANTKMT, NEDD8, SAR1B, VDAC2, CKS1B, PSMC3, ACTG1, IFT54, OS9, DPCD, PSMC4, BRCA2, HMGN2, MAEA, TERF1, POLR2F, GNL3, ARPC2, CYB5R4, GUSB, YY2, CANX, NCAPG, PRPF40A, ENOPH1, HMGN1, NOP16, MSH2, ICE1, SNRPD3, KNOP1, E2F1, ISCU, RAB1A, TCTN3, MAD2L1, DR1, EI24, RBBP4, WDR83OS, CLSTN1, NUDT1, DYNLT1, DIDO1, CFL2, HDGFL3, CENPQ, TRAF3, TUBA3C, COA1, WEE1, RCOR1, CALR, SEC11C, TPD52L2, CMC2, WDR1, UQCRH, NUTF2, NDUFA6, CDCA4, CHMP4B, POP7, POLR2E, SDF2L1, TCTN1, EFHD1, CALM3, SS18L2, NDUFA3, TTC3, GTF3C6, HNRNPM, RAD51AP1, DYNC2I2, MCM4, CENPN, APP, SINHCAF, DESI2, CCDC28A, USP1, PRKAR2A, RRP1B, NOP14, IFRD2, CAMTA1, PPA1, M6PR, DHX36, IGFBP2, CALM2, POLR2C, PDHB, LTV1, SPACA9, TMX1, PLTP, FABP5, SPINT2, VRK1, LSM4, ZMAT2, JTB, CCNB1, FNBP1, ORC6, TMX2, HOXB4, EIF2AK1, UBE2Q2, SOHLH2, PRAME, PAFAH1B3, CLSPN, COPZ1, ITFG1, FMR1NB, LPCAT3, CLTA, MTDH, DCAF7, IFT38, VCX3A, ICMT, POLD2, FANCD2, PPP2CA, MGME1, TUT4, HIKESHI, FEN1, ECI1, CEP85, CPSF6, TMSB10, PARP2, ATRAID, PET100, RPL7L1, COPS7B, PSMB6, VCX3B, SEC61B, WIPI2, MLX, EIF3B, CCZ1, MAPK6, HACD2, COPS8, MYH10, ILF2, RSPH1, VPS28, FANCA, EPCAM, MRPL13, DRC11, DCTPP1, DHX40, TXNDC17, WDR77, PPP4R2, WDR90, PPM1G, TMED2, TIPIN, H4C3, RBM8A, ARL6IP1, EPB41, KDELR2, HNRNPA0, MCM2, SNF8, MLF2, RAB5IF, RNASEH2A, UPF3A, TMEM107, MED30, TRIP13, RB1CC1, SLC25A33, KNL1, GIGYF2, EXOSC5, PSMA7, PRC1, PRPSAP2, VDAC3, GAGE12H, HSPA14, SSX2, ADISSP, HNRNPH3, BRCA1, YY1, OIP5, PNO1, GLG1, PCNT, HSPA5, SLC25A14, SHARPIN, RAD51, DYNLT2B, UBE2R2, AIFM1, PAPOLA, GET3, ARL6IP6, PKMYT1, HSPA2, VMP1, TIMM8B, RNFT1, TXNL4A, GGH, LAPTM4B, EXOSC7, ADSL, CDKN3, RCHY1, SAAL1, COX6A1, CALM1, TPRKB, SNX2, ISCA2, SLF1, BTBD10, WBP11, TXNDC15, PTCD3, EWSR1, TPR, SRSF1, PDCD6, TMEM242, EIF4A1, CIAO2A, SEPHS1, TEX11, RRAGD, CCP110, HMMR, TMEM230, VCX2, ASPM, PAGE1, DAD1, PRMT5, RBIS, PSMD13, NARS1, BEND7, CKB, GTPBP4, MESD, PSMD7, KATNA1, ASF1A, FBXO45, MRPL1, TOPBP1, R3HDM2, PAK1IP1, RPA3, CDKN2D, RTF2, NME1, SUZ12, DNAJC9, TRUB2, CIP2A, PRIM1, ATP6V0E1, SAE1, SNX6, HES6, GAGE2A, HDHD2, PRPSAP1, MSH6, ISOC1, SMARCC1, PAXX, ECH1, NDUFV3, GMNN, HIRIP3, TRAPPC1, USP47, CYTH2, TACC1, TMEM50B, TIMM17A, GGA2, ZNF800, PDXDC1, SYCE2, UNG, GMCL1, OSTC, CHCHD10, CFL1, MED31, SDHC, TMEM258, CENPF, EIF3K, MTERF3, RPS15, SUV39H2, NICOL1, CEP55, CST6, TMEM167A, SSR2, RWDD1, LEPROTL1, SSR4, ZC3H15, HNRNPA3, FBLN1, ING2, PNMA5, AKAP9, CSPP1, PAIP1, NAPRT, SNX1, EIF4A3, MRPL12, DERL2, YWHAE, HNRNPD, TM9SF3, GTSE1, FBXW2, NASP, FEZ2, APLP2, MACROH2A1, PIGX, PTP4A2, DNMT1, EEF1D, GAGE1, WDR3, CENPU, ATOX1, DAZL, DDIAS, ESCO1, PDIA6, SUMO2, CCND1, CTCFL, SEC11A, SPEN, RPL10A, MZT2A, SPATS2L, GLOD4, EIF5B, KIF23, C1GALT1, CRK, DPH2, BFAR, ANKIB1, PEBP1, RBM28, PTMA, MLEC, YRDC, LMAN2, RIBC2, ITM2B, PIAS2, AAMDC, TSLIG3C, GABPB2, PGP, CCDC34, DAZAP1, CFDP1, MYBL2, MRPL18, ARF1, TIMM29, AURKAIP1, NCSTN, MRPL52, GID8, COX5A, SGO2, MEIOC, HELLS, PSMA4, H1-1, OTULINL, HNRNPR, KHDRBS1, NDUFC1, NPM1, SWI5, TMEM179B, MOB1A, NUCLEOLIN, ETF1, CHEK1, RPN2, CDC37, POLR2A, HSP90B1, MORF4L1, LAMTOR1, PRSS21, ZCCHC17, MANF, CPD, PTS, SPAG5, ZFYVE21, PCID2, CCPG1, JPT1, HNRNPA1, HTATSF1, SPCS1, DKC1, APRT, RPL27A, CDCA5, CCDC25, NDUFAF3, PPIA, CDC6, NAA38, DHX29, MRPS35, ZNF711, RPL22, PIGT, CTSA, TM9SF2, STX2, BAX, COX7B, BLOC1S2, BTG3, ZDHHC4, KCTD20, PCNA, TYW1, NOP10, TUBG1, ESCO2, HDHD5, NENF, MKI67, TLN1, IDH1, HMGB2, TSEN15, CAMLG, AUP1, ARCN1, PSMD11, JMY, ATP6V0B, CUTC, EML4, HNRNPH1, ERH, FBLN2, METAP2, ANAPC11, SPAG9, CSNK1A1, SELENOH, DMRT1, DHFR, CHGB, POLD3, CD99, IGSF8, FAF2, POLR2B, DNAJC21, UFSP2, DTYMK, HMBS, TMEM134, HNRNPC, ERGIC3, ACTB, TKTL1, P4HA1, TSR1, SIL1, CRELD2, SARAF, CDCA8, OXR1, MRFAP1, SRSF3, FOSB, DLGAP5, PHF5A, TMEM106C, SNX3, GOLGA7, SRSF2, CFAP53, SSX2B, IMPDH2, IFT25, RUVBL2, EHMT1, EPB41L2, IFT22, ACSL3, EEF1AKMT2, TRIAP1, TGOLN2
Column: NIHMS1520903-supplement-3.xlsx-DiffSPG_DEG-Differentially_expressed_genes_in_the_Differentiating_SPG_subset_relative_to_all_other_adult_SPG_subsets
Caption: (Kossack et al., 2013) labeled cells in all 4 clusters (Figure S1B), as expected. **Table S2**

Genes (433): GPX8, NPM1, RPL14, HSPA6, CTSC, BLVRB, GSTM5, SH3PXD2A, RPS15A, LAMA4, CYBRD1, PMP22, RPS3A, CLEC3B, COL1A2, TCF21, LHX9, ESD, RPL18, CRYAB, RIMS2, RPL10A, MDK, TPT1, DLK1, BTG1, RPL21, TIMP1, EGFLAM, PLAAT4, NID1, LSP1, RTL8C, ARX, NACA, CALD1, HOXD9, SCG5, COL5A2, RPS11, CDO1, EBF1, PRDX2, HTRA3, KCNE4, IGFBP3, MIF, RNF24, CCDC8, ADAMTS5, C7, SPRY1, TSHZ2, PLAC1, HSPA1A, TNNT3, APOBEC3C, HIC1, IGF1, RPL38, RPL35, EHD2, PLAGL1, RPS20, COL6A1, MFGE8, HIF3A, ALDH1A3, DUSP2, MAGED2, PTCH2, BGN, FLRT2, IGFBP4, FOS, LRRN3, ITM2C, NR2F1, LITAF, MFAP2, ZFP36L2, RPS4Y1, LGALS1, RPL11, SEC62, PLOD1, AK1, SCARA5, RPL41, EBPL, LSAMP, RPL36A, COL6A3, RPS2, PHLDA1, GSTP1, EIF3L, MFAP4, RPL23, DNAJB1, PRRT2, TCEAL9, SMDT1, ANXA2, RPL6, CD63, RPL5, FKBP10, FTL, HSPA1B, PLPP1, SRPX, PPP1R1B, C1orf54, FN1, TBX2, FSTL1, COPZ2, RPS26, IGFBP6, CFH, INSL3, RPS9, HHIP, SPON2, NBEAL1, CHSY1, RARRES2, TXN, C1R, CIRBP, GLO1, LHFPL6, MMP23B, LTBP4, RPS23, OSR2, RHOBTB3, FIBIN, TCEAL7, GSTM3, CITED2, NGFR, NREP, TCIM, RPL17, FUCA2, CYGB, NDRG2, ANXA6, ZFP36L1, AHNAK, ISLR, APOC1, MSC, H1-0, SERPINE2, MRC2, RPL7, RPL3, EID1, OGN, QSOX1, NFE2L2, ADAMTS1, ENC1, THY1, SGCE, TCEAL4, ACTB, COLEC12, RPL4, C12orf57, RND3, PLAC9, ANGPTL1, FBXO17, CEBPD, PLD3, DDAH2, GPNMB, SLC25A6, SOD3, FTH1, PLA2G5, SERPINH1, RPS27, CHST2, COL5A1, EIF3E, CFD, RPL18A, SNAI2, RPL28, AGTR1, NLGN1, KDELR2, RCN3, PDGFRB, PLTP, LRRC17, ELN, NDP, LGALS3, RPS14, STEAP4, TNFRSF1A, RPL27, BNIP3L, ABCA9, CDC42EP5, LGALS3BP, RPL37A, IGF2, NFIA, APOE, RPL13, RPL34, RPS27A, MATN2, CILP, GLT8D2, CTSL, SERPING1, EPHX1, RPS7, RPLP2, LRP1, BTF3, GCSH, CLEC11A, COL3A1, RPL37, SERPINF1, CCDC102B, QPRT, OLFML1, F10, IMPDH2, RPL10, EFEMP2, PODN, TUBB6, SLC2A4RG, COL6A2, XBP1, HSD11B2, FCGRT, PLPP3, NBL1, TMEM98, RPS29, NTRK2, MDFI, ABI3BP, HNMT, RPS13, RPS15, FXYD1, NDN, FGFR1, EEF1A1, PDGFRL, STC1, KDELR1, CPXM1, SLC40A1, RPL8, MXRA8, CRABP2, MARCKS, DCN, CRISPLD2, HNRNPA1, RHOB, GSTT1, PDGFRA, PTGDS, DPT, EIF3F, CREB3L1, RPS5, ZEB2, FXYD6, CPE, GADD45G, SCD5, H1-10, RAB34, RPS24, MMP14, RPL35A, RPS4X, RPL23A, RPL36, CNPY4, MYC, TFPI, SELENOP, SELENOM, TGFBR3, FAU, ITM2B, PRPS2, HNRNPA1L2, EEF2, PTN, IFI27L2, ACTG1, SSPN, RPS6, CTSK, EEF1D, RPS18, SYT1, TMT1A, FKBP7, BOC, MEST, ECM2, CXCL12, MSMO1, RPS16, CPQ, RPL39, COL1A1, RPS25, EMP3, ADIRF, ID2, ANXA5, FBN1, VIT, PCOLCE, RPL7A, KLF4, BST2, RPL13A, HSPB6, RPL24, EMILIN1, RPS3, NEGR1, CD81, B3GALT2, MAFB, PENK, TYRO3, NME4, SFRP1, RPL12, PGRMC1, CCDC80, RPLP0, PTMS, TENT5A, RGS22, ALDH1A1, LEPROT, RPL22, JUN, PRRX1, NR2F2, SQSTM1, DAB2, LUM, PPIB, FGF7, NKAIN4, SSR2, S100A6, C1S, CD248, PCDH9, NAP1L1, RACK1, ENTPD2, S100A4, FAM114A1, RPL31, OLFML3, CEBPB, RPLP1, SELENBP1, C6, JUNB, RPL32, CCN5, TMEFF2, RPL9, STAR, HSP90B1, PI16, TUBB, RBMS3, SNED1, INHBA, RCN1, HOXD8, LAPTM4A, OSR1, C11orf96, EGR1, NLRP1, GPX7, VIM, OSTC, RPL19, RPL29, CDKN1C, RPS8, EGFR, ABCA8, RPL26, BIN1, JAZF1, G0S2, CYP1B1, RPL15, PHYHD1, HES1, POSTN, COL15A1, TMEM176A, RPL27A, EIF4A2, EDNRB, MMP2, PKDCC, NRK, SYNGR1, RPL30, IGFBP5
Column: NIHMS1520903-supplement-4.xlsx-LC_DEG-Differentially_expressed_genes_in_the_Leydig_cell_subset_relative_to_all_other_somatic_cell_clusters_neonatal_adult
Caption: enriched for expression in fetal LCs compared to adult (Figure 5E; e.g., ribosomal genes, **Table S3**)

Genes (778): MTCH2, PDZRN4, SYNPO2, CHST7, CCNG1, CALM2, ANKRD65, SPATS2L, DYNLT3, PDCD4, ACTN1, CD151, HS3ST1, MPC1, VEGFB, MYL6, BLVRA, FKBP5, ARLN, SSPN, EEF2, CAVIN3, FBLIM1, ANXA11, PFN1, NFIC, IRAG1, DNASE1L3, DESI2, PLAC9, ROCK2, CHPT1, PSME2, TPM1, TNS1, TCEAL3, NUCLEOLIN, MORF4L2, SERP1, NQO2, C1QTNF2, PID1, F3, PSMB3, MAOB, CKB, EHD2, RARRES2, PEMT, WASF2, DZIP1, ATP1B3, ALDH1A3, SEMA3D, DNPH1, DYNLRB1, RHOQ, ARL6IP5, BCAP29, PLA2G5, CAMK1D, FOXC1, PLS3, S100A11, STAU1, KMT5A, LDHA, PTGDS, SPCS2, LUZP1, GPX4, LGMN, ISLR, REXO2, NUCKS1, PPIB, IFIT1, RBFOX2, OSR2, ACTA2, KCNMB1, TMEM230, SKP1, SH3BGRL, COL6A2, ETV1, ENPP6, TNFSF12, RPL12, EZR, RAB1A, ZMAT3, PTN, LITAF, PARK7, FOXS1, SFRP4, PLTP, CDC42EP3, FAM114A1, ATP1A2, CALCOCO2, ABLIM1, NACA, SP100, PROK1, COL14A1, FTH1, WWTR1, MLXIP, NHERF1, PODNL1, RCAN2, CLIP1, PDLIM5, MXRA8, CREB3L2, HLA-A, CHCHD2, THBS4, ARL5A, TAGLN, JAK1, OGN, ADD3, BAG5, LDHB, CLIC4, NPTX2, NR3C1, C1orf54, TTLL7, PPP2CB, RCN3, CHMP3, GALM, EFEMP2, HLA-DPA1, CBX1, TSPAN8, SCP2, PODN, MAPK10, COL15A1, B2M, PCBD1, CPXM2, SNTB2, LCNL1, PRKG1, GUCY1A2, SLC35G1, EMP2, RORA, DES, ZDHHC19, CD81, HTRA1, NR1D2, VGLL3, CPQ, FCGRT, LMO4, F10, SHROOM2, CST3, SMOC2, CD63, SLC66A3, MRPL21, PLEKHF1, SRGN, ANXA2, CPED1, COPZ2, MICAL2, CFH, QPRT, ELN, PLPP3, MYLK, BNIP3, RWDD1, LEPROT, ESD, FTL, BAD, VASP, GLT8D2, MZT2A, ISG15, PPDPF, MICOS10, CNN2, DNAJC3, PMP22, CCND1, RASSF2, CBLN4, CAV1, LAG3, CLTB, PLEC, CSRP1, CAVIN1, MYADM, UQCC5, FBXO2, RHOA, ECRG4, CRISPLD2, CALM1, SNAP25, PFDN5, BBLN, TSHZ2, ITSN1, APLP2, PSMC5, TACC1, CCN2, FBLN2, BCL7C, BNIP3L, DPYSL3, TENM2, CHGA, RGMA, COLEC11, ANXA7, TGFB1I1, CAMLG, PARD3B, DPT, OSBPL8, MICAL1, LMNA, PDGFRB, GAMT, NOP53, ADIRF, ARHGEF25, SPECC1, ZFYVE21, IFT57, PGK1, EMILIN1, OMD, ASAH1, CD9, PKM, NIBAN2, CAPZB, FBXW5, ATP6V0E1, SLC51A, PCNP, TMT1A, MAP1A, CCPG1, TIMP3, NEXN, TMEM47, PDLIM2, TRIM22, MYOCD, MTPN, IFI27, ACTB, CYP26B1, CORO1C, RBMS3, NTAN1, GALNT10, NOL3, CFL1, CYP1B1, APOD, ITGB1BP1, RAB34, CES1, CYBRD1, RFK, MYH10, RASGRP2, SERPINB6, NSMF, ITM2B, COX17, GNB5, IGFBP6, FAAP20, HDDC2, GAPDH, RASD1, CTSK, CCDC74A, CCDC107, MGP, SMTN, TSPAN33, TCEAL1, KRT13, PER3, DKK3, MIMS2, TMEM98, ECM2, FST, FHL2, FAM162A, DEXI, IGF1, AKR7A2, TTC3, NAP1L1, NDUFB10, CAVIN2, EEF1D, SMOC1, CTDSPL, PRDX2, FBLN5, C3orf70, REEP3, GYPC, VWA1, ZBTB16, ANGPTL1, CAMK1, PDLIM7, MRC2, PRPS2, COX7A1, DDR2, HCFC1R1, NT5DC2, TAX1BP3, EIF3G, CRYAB, PHPT1, JUNB, SELENBP1, COL16A1, PCYOX1, SQSTM1, CFAP97, BNC2, ATP6AP2, TNNT3, CCDC85B, COL6A3, APOE, IFITM3, MYOZ3, IL17B, SERPING1, ATP5PO, HEXB, FKBP1A, ANKDD1A, RPS27L, CPNE3, TMEM119, FBN1, APOC1, HEYL, G0S2, SESN3, ESYT2, CTSB, RNF152, WNT2B, GOLGB1, NFIA, CDH11, MPC2, AHNAK, APCDD1, CETN2, RPL5, C1S, RPL36AL, PRM2, AOC3, EMP3, MGMT, XYLT1, ENG, PALMD, TMEM50B, ZNF106, GUK1, IDH3G, ADH5, RHOD, NDN, L1TD1, FBXO17, NEO1, SYNGR1, CNBP, LTBP4, EI24, RTF2, FAM50A, TRIP6, PHLDA3, MT1E, PLIN2, PRELP, IFI44L, EFR3A, ANXA5, NDUFS4, GNAO1, PARM1, BST2, PDLIM3, ARPC2, DPP7, IFI6, PKDCC, IL34, RBPMS, PDGFRA, RPS10, FSTL1, SMIM14, AP2M1, PPP1R14A, RAC1, NDUFB4, LY6E, PHYHD1, ANKRD35, ITM2A, PTMS, CMBL, GPNMB, GOLIM4, SPARCL1, BRI3, PEPD, ANKRD29, TMEM126B, ST6GALNAC6, COX14, PSMB1, EIF3K, EIF1, SDC2, MT2A, PRM1, MAP1B, NBL1, THBD, CHURC1, ANAPC11, RNF11, TXN, DHRS7, HSPA12A, EIF2AK2, NR2F2, SUB1, SVIL, DPEP1, FAM204A, HLA-C, VAMP5, IGFBP2, KLF2, UBC, COL6A1, ARL1, HINT1, MOCS2, TPM2, PLK5, PGAM1, CLIC1, LMOD1, MATN2, PTRH1, PLEKHA4, TWSG1, PBX1, COX6C, PDE5A, TM4SF1, ITGA9, FILIP1L, MFAP4, SERBP1, DCTN3, TSC22D3, ARHGDIB, MXRA7, MYH11, ITGB1, PLA1A, HSPB6, PIN1, NEDD8, CBR3, TMEM204, LGALS1, BHMT2, MITF, ISCU, AKAP12, SELENOM, CNTN1, SOD3, PTGIS, CRTAP, THRA, TBC1D2B, SRP14, EIF5A, RABAC1, CBX6, RPS7, UFD1, CLMP, TCEAL4, AKR1C2, ST3GAL1, CERCAM, CTBP2, PYGM, CCDC3, CNN3, GSTO1, FGFR1, MRPL20, SH3BGRL3, MANBAL, TLN1, RASL11B, RILPL2, AKR1C3, AEBP1, CCNI, ALKAL2, GSTM5, MAGED2, RNH1, KLHL42, DEGS1, RAB9B, UACA, TNP1, HLA-B, MYL9, SRPX, INMT, RPP25, CAV2, ATP5MC1, NDUFAF3, ETFB, LTBP1, NRXN2, RRAS, RGS22, FLNA, ADCY5, FBXL22, TMSB4X, PSRC1, CALU, THY1, AK3, VDAC3, FERMT2, ENPP1, AK1, COPRS, TRAF5, MSN, SSR3, TPM4, BLVRB, CLEC11A, EGFR, YBX3, MYOC, PCDH18, GABARAPL2, SRM, EDNRA, CZIB, NIT2, POMP, EMP1, ALDOA, CAT, HLF, TIMP2, TCF21, TSHZ1, ANXA4, LAMA4, PCM1, LSAMP, RPS19BP1, LPIN1, EDF1, IL6ST, SORBS1, CDKN2C, RTN4, THSD4, SLC25A3, A2M, ZEB1, TNS2, TSPO, SCN7A, ADI1, STAT5B, PAK3, TXNIP, CTSL, CYB5R3, SMPD3, TUBB6, TBX2, NLRP1, HNRNPAB, DNAJC8, MSRB2, PSMC2, ZFP36, PPP1R7, ANGPTL4, FHL1, RAB5C, ANAPC16, MGST1, SSR4, TMEM59, CALD1, GSN, AOX1, DMD, MGLL, NME3, DSTN, FXYD1, IDS, ASPH, KLF9, LTBP2, SULF2, CAP1, TIMP1, ITIH5, LAYN, C1R, LGALS3, ATRAID, CNN1, PTCH1, CHMP2B, CBR1, XAF1, ARL3, RPL3, NENF, FRZB, SGCB, PEA15, FAM229B, ACADVL, ASAP1, RAB31, PSMA1, GLIPR1, PDGFRL, SELENOW, PPIC, LBH, CD93, CHMP2A, PPP1R12B, MMP23B, C11orf96, EEA1, SH3BP5, LPP, MRGPRF, ALDH2, SBDS, LAMA2, BTF3, CTSF, LDB2, KALRN, WFDC1, GSTT1, ACP5, THBS2, HLA-E, C12orf57, MSRB3, IGFBP7, BGN, VCAN, MIER1, GNG11, SYTL2, CCN1, FHL3, AOPEP, PPP1R12A, ZHX1, CPM, COXFA4, ACADL, KANK2, PDIA3, S100A6, CRYL1, MMP2, ILK, PRRX1, YBX1, LPAR1, GCSH, CDC42BPA, RGN, GSTP1, SOCS2, CYSTM1, EVA1B, OST4, CPE, LAMB1, SOCS1, TNNC1, NISCH, COX7A2L, PYGB, SPTBN1, CDC50B, AKR1C1, NUPR1, REEP5, PALLD, CMIP, MRPL41, EPDR1, ATP1B2, TMEM14C, NME4, RAB4A, HEBP2, MAP3K20, KRT19, GULP1, AR, VPS29, BMERB1, HDLBP, CAST, ARHGAP10, RSU1, DDAH2, SPART, FAM20C, SOD1, TPD52L1, UBL5, LAMC3, LAMTOR5
Column: NIHMS1520903-supplement-4.xlsx-PTM_DEG-Differentially_expressed_genes_in_the_PTM_subset_relative_to_all_other_somatic_cell_clusters_neonatal_adult
Caption: enriched for expression in fetal LCs compared to adult (Figure 5E; e.g., ribosomal genes, **Table S3**)

Genes (780): SREK1IP1, ARL6IP1, ARAP2, PPM1K, HLTF, STARD9, CTNNAL1, CNIH1, ANG, IREB2, QKI, NYNRIN, ACYP2, GNG5, RICTOR, CLDN11, DCTPP1, GALNT1, TCAF1, MT-CYB, RHOBTB3, STMN1, TTC14, FN3K, LMBR1L, GSTM3, CCDC28B, CARMIL1, PLAAT3, NDUFS5, SLC3A2, ATP1B1, POMGNT1, GATM, DSP, ZKSCAN1, TUBB4A, PLEKHH2, ST6GALNAC1, IDH1, TMSB10, NDUFS8, RIC3, FXYD6, COX8A, CHMP4B, HNRNPH1, TNFRSF12A, SLC25A36, ABCC5, CUL4B, MT-ND6, RABGAP1, ZBED1, SREBF2, MLXIPL, SLC4A7, NR4A1, NKX3-1, DUSP9, PNCK, FSCN1, ZNF275, WNT6, MT-CO3, HUWE1, ATPAF1, GJB1, MARCKSL1, MT-CO2, CHPF, ABCA8, CARHSP1, DPM3, PPP3CA, TCEAL9, DDR1, CTSA, MBOAT7, ARMH4, MAGED1, DUSP23, BEX5, NONO, PJA1, NICOL1, TNIK, FMNL2, GAS6, LAPTM4A, HSD17B3, MCL1, BSDC1, CITED4, GATA6, SMIM10, ZBTB20, RAD21, MAP3K21, NTN4, ARMCX3, SEMA6A, PPIF, CTSV, PRRC2B, PTP4A1, KIF5C, TMEM258, NEDD9, A2ML1, MYL6B, LLPH, TSEN34, ERBB4, CFI, FLYWCH2, TENT5C, SGK1, CNDP2, VCAN, CLU, CLCN3, ASPNAT, PEG10, GPRC5B, USP9Y, HSPA1B, LIPH, MBNL2, JTB, TSPYL2, DHH, SIGLEC11, NDUFA3, GALNT18, VPS35, ZNF536, SNTA1, NTNG2, CAND1, DDAH1, CORO2A, POMC, AP2S1, SYP, PTPRF, CALR, OTUD7B, SRSF9, ARNT2, TRIB2, S100A16, UROD, GMPR, PRKD1, MVP, TTC8, ZNF827, WT1, TOP2B, GSTM4, ACSM3, BEX1, NUP210, AMIGO2, RBBP7, ZBTB7C, RABGGTB, GALC, SDC4, ZMYND8, HID1, SAT2, VGLL4, CPD, SLC7A1, TUBA1A, SLC25A5, RETREG3, ENHO, PLIN3, ERBB3, OPN3, MAMLD1, NAV2, ADAR, TRIM55, CYP27A1, INHA, PDP1, DOCK5, TSTD1, MAGED2, CLTC, HSPA6, IL11RA, ISYNA1, SAT1, UBA6, MSI2, TMEM181, PUM1, SERF2, IL6R, EGR1, BEX4, MTMR4, SYNE2, MYO9B, CMTM6, ATP5IF1, EAPP, SLC6A8, FDXR, TCEAL7, S100A10, PRMT9, MYL6, HADHB, EMID1, HSPA1A, MAG, KLHL23, FOSB, CRIM1, FLNB, SRRM3, IKBKG, RBM6, WNK1, PRDX6, HIGD2A, TAB3, KIAA1217, SLC4A3, SMOC1, DECR1, SESN1, TMEM185A, TCEA3, GFUS, ZNF83, WIPF3, EPHB1, CMTR1, CTNND1, DDB1, FOXN3, TANC2, WDR83OS, PRP4K, CKB, OBSL1, PLEK2, GSTA4, LIMS2, CYRIB, NDUFA1, MPZL1, ATP5F1C, PLA2G12A, EPM2AIP1, PPM1B, SDK2, DHCR24, PREX1, DNMT3A, OBP2B, SMARCA1, SF1, ELOVL2, LGALS3BP, GPR37, SMIM26, C5orf24, BTF3L4, FRMD4B, COL1A2, MOV10, SLC27A3, TMEM132A, ADAM17, MT-ND3, RNPEP, MAP3K1, TCEAL8, ATP5MC2, UNC80, BEX2, CKAP4, NXF3, S100A13, CLEC4M, MYO10, ALDH9A1, RHOB, TSPYL1, CPNE5, MRPL16, FATE1, SLC12A5, PRKCI, BOD1L1, VDAC1, PLEKHJ1, MT-ATP6, NPTN, NUDT10, COL27A1, USP22, GNG7, KTN1, ERG28, CPT1A, SYT11, SCRG1, CCDC69, DENND2B, MAP1B, KIF21A, CXADR, HR, HMGN1, IFI27L1, MRPL23, SLC22A17, RAB6A, CHML, USP13, PTBP3, MMP15, TLCD4, RTL8A, SLC1A6, MMD, TMEM176A, RUFY3, NRIP1, SOX4, UQCR10, PRNP, NDUFB1, AARD, TIA1, IFRD1, DYNLL1, RPRD1A, FHOD3, RPS3, PSME4, TOMM5, PAPSS1, CDKN1B, CAMK2D, GATA5, ZNF584, SLC25A4, ZBED11, HSPB1, RNASE1, CELF1, EFHD2, REEP6, SGCE, CHD9, THEMIS2, NANS, SLC39A14, PABIR3, NECTIN2, STARD7, LSR, HSPA5, CREB3L4, LRPAP1, PHGDH, RASL12, MAP3K13, VKORC1, CHMP4A, C1orf122, SUSD3, BAZ2B, SCAP, SERPINA5, ADGRL3, STK24, F8, PRKCB, ANKRD6, ARHGAP23, TNRC18, ASS1, FNTB, EGR2, VMP1, KIAA1210, OSBPL10, MID1IP1, ATXN2, ADORA1, TMC5, REXO1, RIMS4, ZMAT1, SPARC, CSTB, SLC52A3, KHDC4, COX7B, SERINC1, FSTL3, GLCCI1, MBNL3, VAT1, SCN9A, ABRACL, PEG3, HSPE1, TMEM245, JUP, SMAD4, ZYX, RAB5B, MT-ND4, CXXC5, VCL, KAT2A, TP53INP1, PHF10, DAND5, DDX17, CD99, RTF1, MTCL2, CLEC18B, TXNDC12, ITPR3, LIMCH1, TSLIG3A, EGR3, FABP5, MARK4, PLEKHB1, COMT, ANKRD54, POLR2F, PRND, NDFIP1, APOA1, UQCRQ, SRGAP3, FBXO21, HSPD1, LAPTM4B, AXL, FAT1, GSE1, CYP11A1, DUSP15, FAM110C, FOXO3, IVNS1ABP, ADNP, CERS4, IDI1, SLC25A29, TRAPPC1, LAMA1, DECR2, MDM4, DYNLT1, NDUFC1, NCOA2, DAG1, ITM2C, HELZ, BCORL1, TSC22D4, CD22, PLXNC1, ISOC1, KMT2C, SLC4A2, LRRC75B, NF1, SERPINF1, HERPUD1, MSMO1, HMGCS1, GJA1, ASTN2, ZNF711, GADD45G, AMHR2, GSDME, SLC38A2, TXN2, TMPRSS9, COX7A2, ENDOD1, RAB13, MT-ND2, SLC12A7, ARHGEF10, AMH, MT-ND5, G6PD, CHST3, MT-ATP8, EEIG1, LENG8, DBP, LGR4, RGP1, AKT2, LUC7L3, GOLGA6L4, TENT2, CREB5, CAMK2N1, PABPN1, DCBLD2, SETD5, ARMC9, FHIT, WHRN, B4GALT1, RPL41, IRF2BP2, IFI27L2, TMX4, TOMM7, CHCHD10, ENO1, EIF4G1, PLLP, ABHD4, ANKH, MTSS1, SOX9, NUDT11, GBP2, ADGRG1, GATA4, ECH1, CASP6, MRPL57, REPS1, C21orf91, BEX3, MT-ND1, ECI2, MAGEF1, HK2, VEZF1, ITGAV, UBTD1, HS6ST1, TPST2, HEXIM1, F11R, ARID5B, CSDC2, SLC25A37, RPL36, MT-ND4L, CDK2AP2, RAC3, PDPN, RBP1, TNNI3, GAS7, PAK6, REEP1, NOTCH2, NINJ2, TOX, RAF1, DMAC1, TMEM141, PRKAR2B, PRDX1, MFSD2A, MLLT6, CRTC3, PPP1R9A, H1-0, INHBB, PPIB, DRAP1, MRPS33, SEMA6C, HNRNPA0, RB1, COPE, FNDC3A, STK10, BBX, RAB20, ANXA6, ZFAND5, ZNF493, JAM2, LMBR1, TMEM41A, ATF7IP2, TMEM176B, TMEM97, MYLIP, SLC27A6, KIDINS220, SLMAP, RRAD, CAMTA1, HRK, GOLGA8B, SPINT2, LRATD1, MAT2A, MTHFS, ABCD4, ITGA6, MPPED2, ATP5F1B, GNG2, UBA1, TMEM123, KLHL15, SEMA7A, RPL28, HADH, RPL39, RBM5, SLC20A1, MTCL1, GRHPR, NAP1L3, IGF1R, UBR3, PPP1R13L, SPOCK2, TXNDC17, SLC35F5, CHCHD6, MYEF2, MGARP, ETNK2, FBXL19, NIPAL3, OGT, MYH7B, CAMSAP3, TRA2A, SEC14L1, GPC1, FUS, ACSS1, TRIM50, KLHL24, CDH2, SLC7A5, TRIM24, PRAF2, TIMM8B, RAB11FIP1, SCD, C1orf115, STXBP2, PLEKHA2, POGZ, CCND2, MT-CO1, CMYA5, MGST2, ACSL4, SLAIN1, IGSF9B, NCK2, BMPR2, NSG1, CLK1, EID1, PABIR2, TPGS1, PUM2, PCNX1, RAD9A, DNAJB1, CPSF4, SMIM1, AQP5, LRPPRC, ATP11A, TCEAL2, ELP1, PACRG, SLF2, MGST3, OBP2A, WDR6, HPCAL1, FAM133A, ZMYM3, KIF1B, ILDR2, TCEAL5, ATP5MK, CD46, COX7C, PCED1B, TRPC5OS, FGD4, HMGN3, TTYH1, HPRT1, CACNB4, HMGN5, SLC25A45, N4BP2L2, ALDH1A1, UQCRH, TAOK3, NFE2L2, COL18A1, PDRG1, SCRN1, ARF4, TGIF1, CITED1, OSBPL9, JCAD, TRIM16, BRICD5, LGALS1, TRIM73, TINAGL1, SERINC5, PPP1R1A, PROCR, DNM2, SH3RF1, SFXN1, CFAP74, SIK1, ATP1A1, RGS3, ROBO1, DNAJB4, ATP2C1, TFF3, AFF4, MTMR11, CADM1, MIF, GTF2I, MED25, FRMD8, PEBP1, INSR, NUMA1, TPI1, NDUFB11, TBCA, EXOC7, BLOC1S1, GSTA1, RPS29, ZMYM2, RPAIN, SLC41A1, TRIM33, LONRF2, PON2, NREP, YAP1, FAM111A, SQLE, CNTFR, ATP2B4
Column: NIHMS1520903-supplement-4.xlsx-SC_DEG-Differentially_expressed_genes_in_the_Sertoli_subset_relative_to_all_other_somatic_cell_clusters_neonatal_adult
Caption: enriched for expression in fetal LCs compared to adult (Figure 5E; e.g., ribosomal genes, **Table S3**)

Paper: PMC6402825 (part 2 of 3)
